Paper: PMC12896092
Source: Rummagene, which extracts columns of genes from supplementary tables. Genes are given as human symbols even where the study used another organism, and not in the table's order.

Column: 12876_2025_Article_4599.nxml-Table_2-Gene
Genes (18): CCL19 CCR7 CD1D CD22 CD3G CD44 CD8A CR2 CXCL12 CXCR5 GRAP2 IRF8 ITGA4 ITK SHH SOX10 TLR7 ZAP70

Column: 12876_2025_4599_MOESM1_ESM.docx-0-Upregulated_DEGs
Genes (61): ABCA12 ABCB4 ABI3BP ADAMDEC1 ADCY5 ADCYAP1 ADGRB2 ADH1B AFF3 AK4 ALPK3 ANGPTL1 ANGPTL4 ANKRD29 ANKRD33B ANKS1B ANXA2R APOL4 ARID3A ARMC2 ASPA ATP1A2 ATP6V0E2 ATRNL1 BACH2 BBIP1 BCAP31 BCL11A BCL11B BCL2 BEND5 BMP5 BTLA BTNL3 C16orf89 C1QL1 C1QTNF3 C3 C7 CAB39L CABLES1 CACNB2 CADM2 CADM3 CAMK4 CAPNS2 CCDC141 CCDC80 CCL11 CCL19 CCL28 CCR7 CD1D CD207 CD22 CD300LB CD44 CEACAM3 CFAP184 DCANP1 FAM229B

Column: 12876_2025_4599_MOESM1_ESM.docx-0-Upregulated_DEGs_1
Genes (61): CALHM6 CD3G CD52 CD6 CD83 CD8A CD8B CD96 CDH23 CEMP1 CHAC1 CHRDL1 CILP CLEC10A CLEC17A CLEC9A CLIP3 CMA1 CNTN1 COL19A1 COLEC12 CORO2B CR2 CRB2 CRISPLD1 CRLF2 CROCC CRTAM CTSG CXCL12 CXCL14 CXCR5 CYP3A5 CYS1 DBNDD1 DCBLD1 DCLK1 DGKG DLG2 DMD DPT DUSP19 EFCAB13 EGFL8 ELL2 ELMO1 EOMES EPB41L2 EREG ERO1A EVL FAM107A FBXL16 FCER2 FCGR3B FCMR FIBCD1 GASK1A GBP3 GNLY GRHL1

Column: 12876_2025_4599_MOESM1_ESM.docx-0-Upregulated_DEGs_2
Genes (56): ADGRD1 FCRL1 FCRL6 FDCSP FGD2 FHIT FZD7 GALNT16 GAPT GATA2 GFRA1 GFRA3 GLP2R GNAO1 GPC6 GPR174 GPR18 GRAP2 GREM2 GRIA3 GRIK5 GSTM3 GSTT1 GZMM HAGHL HGD HLA-DPA1 HOXA1 HSPA6 IL11RA IRF8 ITGA4 ITGB5 ITGB6 ITIH5 ITK ITPR1 KCNAB3 KCNH2 KCNMB4 KDM2B KIAA0408 KIF7 KLK11 KLRB1 KLRG1 KPNA7 KRT15 KRT7 KRT80 L1CAM LAT LCN2 LIN9 LMO3 TMEM131L

Column: 12876_2025_4599_MOESM1_ESM.docx-0-Upregulated_DEGs_3
Genes (61): LRRC7 LTBP4 LTC4S LYG1 MAB21L2 MADCAM1 MAL MAMDC2 MAPK10 MAPRE2 MAS1L MATK MEGF6 MEGF8 METTL24 MFAP4 MGAM MKNK1 MMP10 MPZ MS4A1 MSX2 MUSK MYH11 NBEA NEGR1 NEK10 NFASC NKD1 NKX2-3 NLGN4X NLRC3 NOVA1 NRIP2 NRXN1 NT5E NTRK3 NXPH3 OBSCN OGN OR4D5 OR52B6 ORAI3 OXER1 OXLD1 P2RY12 P2RY14 PARD6G PARP15 PASK PAX5 PBX3 PCDH19 PCDHB3 PDE7A PDZD4 PKM PLOD2 PPIH PPM1N PSAT1

Column: 12876_2025_4599_MOESM1_ESM.docx-0-Upregulated_DEGs_4
Genes (60): JADE2 NECTIN4 PGM5 PGR PITX1 PKNOX2 PLA2G2D PLAC9 PLCD4 PLCH2 PLP1 POPDC2 PRCD PRIMA1 PRKCQ PRRT1 PSMB6 PTGDS PTGS2 PTTG2 PYGM QSOX1 RAI2 RASAL3 RASGRP2 RBM38 RBP5 RCSD1 REG1B RGL3 RGMA RGS11 RGS6 RND1 RNF150 RPSA RSPO1 RSPO2 RUNX1 RXFP1 SARDH SCML4 SCN7A SEMA3D SEMA5B SGCA SH2D1B SHH SIGLEC11 SIGLEC9 SIT1 SLA2 SLC16A3 SLC18A2 SLC24A3 SLC31A2 SLC35E2B SLIT2 SNAPC5 SRD5A3

Column: 12876_2025_4599_MOESM1_ESM.docx-0-Upregulated_DEGs_5
Genes (56): DYNLT2B SNX22 SOX10 SPAG8 SPIB SRPK3 SSC5D ST6GALNAC5 STAB2 STOX2 SYNPO2 TBC1D10C TCEAL1 TESPA1 TLR1 TLR7 TMC8 TMEM132C TMEM150C TMEM200A TMEM45A TNFRSF13C TNFSF13 TNXB TPRG1 TPSD1 TRAT1 TRIL TRMT10A TUBB2B TYRP1 UGT1A6 UNC5C VAT1L VENTX VIPR2 VPREB3 XCL2 XKR4 ZAP70 ZBTB46 ZCWPW1 ZEB2 ZNF184 ZNF215 ZNF251 ZNF354C ZNF483 ZNF536 ZNF575 ZNF582 ZNF595 ZNF665 ZNF711 ZNF80 ZNF853
